Source: Rummagene, which extracts columns of genes from supplementary tables. Genes are given as human symbols even where the study used another organism, and not in the table's order.

Genes (661): AAK1 ABHD17A ACBD5 ACBD7 ACOT2 ACVR1C ADA ADAP1 AGO4 AHNAK2 AIG1 AKT1S1 ALDH3A1 ALDH4A1 ALDOC ALG10B AMIGO3 ANAPC1 ANG ANKFY1 ANKRD1 ANKRD13A ANKRD36C ANKRD46 ANO8 ANXA1 AP3S2 APAF1 APLP1 APOBEC2 APOL1 APPBP2 AQP11 AQP3 ARAP2 ARF1 ARHGEF19 ARHGEF3 ARHGEF37 ARID3A ARL2BP ARMC6 ARMC7 ARMCX6 ARPC5 ARPIN-AP3S2 ARRDC4 ASB13 ASNS ASPHD2 ATG9A ATP8B3 BANF1 BBX BCL7B BEND3 BHLHA15 BIK BIRC2 BIRC3 BIRC5 BIRC7 BLOC1S3 BNIP5 BRD10 BRMS1 BRSK1 BTBD2 BTBD3 BTC BTRC C17orf113 C17orf58 C18orf32 C19orf73 C1orf50 C5orf24 C8orf82 CACHD1 CALD1 CANT1 CAP2 CAPNS1 CARD10 CBR1 CCDC137 CCDC24 CCDC61 CCDC71L CCM2 CCN1 CCN2 CD274 CD276 CD44 CD99L2 CDC25A CDC42 CDC42BPB CDKN2AIP CEACAM5 CEBPD CEP112 CEP19 CFL2 CGB5 CGN CHAC1 CHMP1B CILK1 CIPC CLCN6 CLDN2 CLPTM1L CLSTN3 CNTNAP1 CNTNAP2 COMMD5 COMT CORO7 CORO7-PAM16 COX6A1 COX7A2L CPA4 CPPED1 CRACD CRCP CRELD2 CRISPLD2 CROT CRTC3 CSF1 CSNK1G1 CSRNP1 CTDSPL CYB561D1 CYB5R4 CYLD CYP2S1 DCPH1 DDIAS DECR1 DEF8 DENND1B DENND5B DENND6B DENR DEPDC1B DNAJB9 DNAJC16 DNAL1 DPF2 DPH2 DSTYK DUSP10 E2F5 E2F7 EEIG2 EID2B EMC10 EMC2 EME1 ENPP4 ENTPD5 ENTPD7 EPB41L4B EPHA2 ERLIN2 ERMAP ETS1 EXOSC4 EXTL3 F3 F5 FAM110B FAM111B FAM149B1 FAM174C FAM217B FAM219B FAM221A FAM234B FAM3B FAM53C FAS FBXL17 FBXO34 FBXO48 FBXW11 FGD4 FGFRL1 FGG FHL2 FICD FITM2 FLVCR1 FLVCR2 FMC1-LUC7L2 FOLR1 FTH1 G6PD GADD45A GAS2L1 GATD1 GBP1 GBP3 GCDH GCH1 GCNT3 GDA GDF15 GET3 GFUS GGPS1 GINM1 GLIPR1 GOLGA7 GPAT3 GPC2 GPR137C GPR160 GPR180 GSTA4 GTSE1 GULP1 GXYLT1 H2AJ H2BC21 H3C14 H3C15 H4C14 HACD3 HCFC2 HIGD1A HKDC1 HNF4A HNRNPA1L2 HPGD HTD2 HYAL3 HYCC2 HYPK ICAM3 ID1 ID2 ID3 IER3 IFFO2 IFI35 IFRD1 IGFBP5 IGFL4 IHH IL1R2 IL1RN IL4R IL6ST INKA2 INPP1 INSIG1 INTS6L IQGAP1 ITGB8 ITPRID2 IZUMO1 JADE3 JAZF1 JMJD7 JPT1 JPT2 JUN KAT2B KATNAL1 KCNJ11 KCTD11 KDELR3 KHNYN KIAA0930 KIF21B KIF27 KLF2 KLHL26 KLK6 KPNA5 KPNA6 KTI12 LACC1 LAMTOR3 LIN7B LMBR1 LMBRD2 LMLN LOC728392 LOC728743 LRRC8D LRRFIP2 LSS LYPD1 LYPD3 LYPD6 MAFK MAGT1 MALT1 MAMDC4 MANF MAP2 MAP2K3 MAP3K10 MAPK14 MDM2 MEA1 MED12L MED29 MEMO1 MEN1 METAP1 METTL16 MFAP3 MGAT4A MGRN1 MIB1 MICAL2 MINDY2 MIS12 MITF MKRN2 MMP1 MOB4 MORN4 MOSMO MR1 MRAP2 MRFAP1 MRPL17 MRPL34 MRPL36 MRRF MSANTD4 MSH6 MT1F MT1X MTFR1 MTMR11 MTMR9 MTNAP1 MYADM MYBL1 MYD88 MYORG NABP1 NACC1 NAPB NAT14 NCEH1 NDST1 NECAP1 NEDD4 NFU1 NHLRC3 NKAIN4 NKAPD1 NKIRAS1 NOC2L NOX1 NPB NPPB NT5C3A NTN4 NUAK2 NUDT16L1 NUDT4 NXPH4 OLR1 ORAI3 ORMDL3 OSTM1 OTUD4 PACC1 PAGE4 PAICS PAK4 PAWR PBX3 PBXIP1 PCDH7 PCDHB2 PCDHGB7 PCK2 PCMTD2 PCYOX1L PDGFA PDGFRA PDIA4 PDP1 PELI3 PER2 PGAM1 PGAM4 PGAM5 PGK1 PHF10 PHLDA1 PIR PITPNC1 PLAG1 PLD2 PLEKHA8 PLEKHB1 PLEKHG1 PLEKHH1 PLEKHH2 PMAIP1 POF1B POLK POLR3G PPAN-P2RY11 PPIP5K2 PPP1R12B PPP6C PRICKLE4 PRKCG PROX1 PRRG1 PRSS12 PRSS2 PRSS22 PSAPL1 PSAT1 PSG4 PSTPIP2 PTBP1 PTBP2 PTGES3 PTMA PTPDC1 PTPRE PTPRJ QRICH1 RAB11A RAB43 RAB4B RAB8A RALGAPA1 RAPH1 RASA2 RASGRP1 RASIP1 RASL11A RDH11 REG1A RELA RELB RGPD4 RGPD5 RGPD6 RGPD8 RGS9BP RHNO1 RHOQ RIN2 RIOK3 RND1 RNF11 RNF128 RNF170 RP9 RPL17-C18orf32 RPL36A-HNRNPH2 RPP14 RPP38 RPS17 RPS20 RPS3A RPS6KA2 RPUSD1 RRS1 RTN3 RWDD4 S100A14 S100P SACK1D SACK1H SACS SAMD10 SAMTOR SARM1 SCAMP5 SCD SCML1 SCRN3 SDF2L1 SEC23A SEC61A2 SELENOT SENP3 SENP5 SENP7 SEPHS2 SERF2 SESN1 SESN2 SETD9 SH3BP2 SINHCAF SLC22A4 SLC25A28 SLC25A42 SLC26A2 SLC2A1 SLC2A12 SLC2A8 SLC31A2 SLC35A3 SLC35D1 SLC35E1 SLC38A9 SLC39A1 SLC49A4 SLC67A2 SLC7A11 SLC7A5 SLC7A8 SLFN5 SMN2 SMPD1 SMYD2 SNAP23 SNAPC2 SNCAIP SNRK SNX3 SORD SOS1 SPRY1 SPTBN1 ST6GALNAC1 STARD3NL STARD7 STK17B STMN1 STS STX12 STX16 SUSD6 TAB2 TACSTD2 TAPT1 TARS3 TBC1D2 TBC1D3G TCEAL1 TEN1 TENT4B TGFBR2 TGIF2-RAB5IF THEM6 TMC5 TMC7 TMEM109 TMEM125 TMEM128 TMEM230 TMEM267 TMEM52B TMEM54 TMEM62 TMEM87A TMEM94 TMOD2 TMPRSS2 TMSB4X TMX3 TNFRSF10B TOMM40L TOMM5 TPRG1L TRAK2 TRAPPC5 TRIM23 TRIM52 TRIM6 TRUB1 TTC13 TTC38 TTC9C TTLL5 TUBB3 TUBB4B TXNIP TYW5 UBALD1 UBC UBFD1 UGT1A1 UGT1A4 UNC5B UPK3BL1 UPK3BL2 USP10 USP21 USP46 UTP14C VDR VPS28 VSIG10L VSNL1 WDR20 WDR5B WDR6 WEE1 WIPF2 WNT5B WNT6 YES1 YIPF6 YKT6 YOD1 YWHAH ZBED6 ZBTB14 ZBTB34 ZBTB47 ZDHHC21 ZDHHC4 ZFAND2A ZFP36 ZFP62 ZFTA ZKSCAN4 ZKSCAN8 ZNF101 ZNF107 ZNF140 ZNF251 ZNF264 ZNF28 ZNF281 ZNF286A ZNF33B ZNF358 ZNF444 ZNF467 ZNF485 ZNF488 ZNF497 ZNF527 ZNF529 ZNF551 ZNF570 ZNF572 ZNF580 ZNF620 ZNF653 ZNF672 ZNF678 ZNF696 ZNF746 ZNF808 ZNF888 ZNRF2 ZSCAN31
Column: 11658_2024_626_MOESM4_ESM.xlsx-Table_S3-Unnamed_0

Genes (664): AAK1 ABHD17A ACBD5 ACBD7 ACOT2 ACVR1C ADA ADAP1 AGO4 AHNAK2 AIG1 AKT1S1 ALDH3A1 ALDH4A1 ALDOC ALG10B AMIGO3 ANAPC1 ANG ANKFY1 ANKRD1 ANKRD13A ANKRD36C ANKRD46 ANO8 ANXA1 AP3S2 APAF1 APLP1 APOBEC2 APOL1 APPBP2 AQP11 AQP3 ARAP2 ARF1 ARHGEF19 ARHGEF3 ARHGEF37 ARID3A ARL2BP ARMC6 ARMC7 ARMCX6 ARPC5 ARPIN-AP3S2 ARRDC4 ASB13 ASNS ASPHD2 ATG9A ATP8B3 BANF1 BBX BCL7B BEND3 BHLHA15 BIK BIRC2 BIRC3 BIRC5 BIRC7 BLOC1S3 BNIP5 BRD10 BRMS1 BRSK1 BTBD2 BTBD3 BTC BTRC C17orf113 C17orf58 C18orf32 C19orf73 C1orf50 C5orf24 C8orf82 CACHD1 CALD1 CANT1 CAP2 CAPNS1 CARD10 CBR1 CCDC137 CCDC24 CCDC61 CCDC71L CCM2 CCN1 CCN2 CD274 CD276 CD44 CD99L2 CDC25A CDC42 CDC42BPB CDKN2AIP CEACAM5 CEBPD CEP112 CEP19 CFL2 CGB5 CGN CHAC1 CHMP1B CILK1 CIPC CLCN6 CLDN2 CLPTM1L CLSTN3 CNTNAP1 CNTNAP2 COMMD5 COMT CORO7 CORO7-PAM16 COX6A1 COX7A2L CPA4 CPPED1 CRACD CRCP CRELD2 CRISPLD2 CROT CRTC3 CSF1 CSNK1G1 CSRNP1 CTDSPL CYB561D1 CYB5R4 CYLD CYP2S1 DCPH1 DDIAS DECR1 DEF8 DENND1B DENND5B DENND6B DENR DEPDC1B DNAJB9 DNAJC16 DNAL1 DPF2 DPH2 DSTYK DUSP10 E2F5 E2F7 EEIG2 EID2B EMC10 EMC2 EME1 ENPP4 ENTPD5 ENTPD7 EPB41L4B EPHA2 ERLIN2 ERMAP ETS1 EXOSC4 EXTL3 F3 F5 FAM110B FAM111B FAM149B1 FAM174C FAM217B FAM219B FAM221A FAM234B FAM3B FAM53C FAS FBXL17 FBXO34 FBXO48 FBXW11 FGD4 FGFRL1 FGG FHL2 FICD FITM2 FLVCR1 FLVCR2 FMC1-LUC7L2 FOLR1 FTH1 G6PD GADD45A GAS2L1 GATD1 GBP1 GBP3 GCDH GCH1 GCNT3 GDA GDF15 GET3 GFUS GGPS1 GINM1 GLIPR1 GOLGA7 GPAT3 GPC2 GPR137C GPR160 GPR180 GSTA4 GTSE1 GULP1 GXYLT1 H2AJ H2BC21 H3C14 H3C15 H4C14 HACD3 HCFC2 HIGD1A HKDC1 HNF4A HNRNPA1L2 HPGD HTD2 HYAL3 HYCC2 HYPK ICAM3 ID1 ID2 ID3 IER3 IFFO2 IFI35 IFRD1 IGFBP5 IGFL4 IHH IL1R2 IL1RN IL4R IL6ST INKA2 INPP1 INSIG1 INTS6L IQGAP1 ITGB8 ITPRID2 IZUMO1 JADE3 JAZF1 JMJD7 JPT1 JPT2 JUN KAT2B KATNAL1 KCNJ11 KCTD11 KDELR3 KHNYN KIAA0930 KIF21B KIF27 KLF2 KLHL26 KLK6 KPNA5 KPNA6 KTI12 LACC1 LAMTOR3 LIN7B LMBR1 LMBRD2 LMLN LRRC8D LRRFIP2 LSS LYPD1 LYPD3 LYPD6 MAFK MAGT1 MALT1 MAMDC4 MANF MAP2 MAP2K3 MAP3K10 MAPK14 MDM2 MEA1 MED12L MED29 MEMO1 MEN1 METAP1 METTL16 MFAP3 MGAT4A MGRN1 MIB1 MICAL2 MINDY2 MIS12 MITF MKRN2 MMP1 MOB4 MORN4 MOSMO MR1 MRAP2 MRFAP1 MRPL17 MRPL34 MRPL36 MRRF MSANTD3-TMEFF1 MSANTD4 MSH6 MT1F MT1X MTFR1 MTMR11 MTMR9 MTNAP1 MYADM MYBL1 MYD88 MYO18A MYORG NABP1 NACC1 NAPB NAT14 NCEH1 NDST1 NECAP1 NEDD4 NFU1 NHLRC3 NKAIN4 NKAPD1 NKIRAS1 NOC2L NOX1 NPB NPPB NT5C3A NTN4 NUAK2 NUDT16L1 NUDT4 NXPH4 OLR1 ORAI3 ORMDL3 OSTM1 OTUD4 PACC1 PAGE4 PAICS PAK4 PAWR PBX3 PBXIP1 PCDH7 PCDHB2 PCDHGB7 PCK2 PCMTD2 PCYOX1L PDGFA PDGFRA PDIA4 PDP1 PELI3 PER2 PGAM1 PGAM4 PGAM5 PGK1 PHF10 PHLDA1 PIR PITPNC1 PLAG1 PLD2 PLEKHA8 PLEKHB1 PLEKHG1 PLEKHH1 PLEKHH2 PMAIP1 POF1B POLK POLR3G PPAN-P2RY11 PPIP5K2 PPP1R12B PPP6C PRICKLE4 PRKCG PROX1 PRRG1 PRSS12 PRSS2 PRSS22 PSAPL1 PSAT1 PSG4 PSTPIP2 PTBP1 PTBP2 PTGES3 PTMA PTPDC1 PTPRE PTPRJ QRICH1 RAB11A RAB43 RAB4B RAB8A RALGAPA1 RAPH1 RASA2 RASGRP1 RASIP1 RASL11A RDH11 REG1A RELA RELB RFLNA RGPD4 RGPD5 RGPD6 RGPD8 RGS9BP RHNO1 RHOQ RIN2 RIOK3 RND1 RNF11 RNF128 RNF170 RP9 RPL17-C18orf32 RPL36A-HNRNPH2 RPP14 RPP38 RPS17 RPS20 RPS3A RPS6KA2 RPUSD1 RRS1 RTN3 RWDD4 S100A14 S100P SACK1D SACK1H SACS SAMD10 SAMTOR SARM1 SCAMP5 SCD SCML1 SCRN3 SDF2L1 SEC23A SEC61A2 SELENOT SENP3 SENP5 SENP7 SEPHS2 SERF2 SESN1 SESN2 SETD9 SH3BP2 SINHCAF SLC22A4 SLC25A28 SLC25A42 SLC26A2 SLC2A1 SLC2A12 SLC2A8 SLC31A2 SLC35A3 SLC35D1 SLC35E1 SLC38A9 SLC39A1 SLC49A4 SLC67A2 SLC7A11 SLC7A5 SLC7A8 SLFN5 SMN2 SMPD1 SMYD2 SNAP23 SNAPC2 SNCAIP SNRK SNX3 SORD SOS1 SPRY1 SPTBN1 ST6GALNAC1 STARD3NL STARD7 STK17B STMN1 STS STX12 STX16 SUSD6 TAB2 TACSTD2 TAPT1 TARS3 TBC1D2 TBC1D3G TCEAL1 TEN1 TENT4B TGFBR2 TGIF2-RAB5IF THEM6 TMC5 TMC7 TMEM109 TMEM125 TMEM128 TMEM230 TMEM267 TMEM52B TMEM54 TMEM62 TMEM87A TMEM94 TMOD2 TMPRSS2 TMSB4X TMX3 TNFRSF10B TOMM40L TOMM5 TPRG1L TRAK2 TRAPPC5 TRIM23 TRIM52 TRIM6 TRUB1 TTC13 TTC38 TTC9C TTLL5 TUBB3 TUBB4B TXNIP TYW5 UBALD1 UBC UBFD1 UGT1A1 UGT1A3 UGT1A4 UGT1A5 UNC5B UPK3BL1 UPK3BL2 USP10 USP21 USP46 UTP14C VDR VPS28 VSIG10L VSNL1 WDR20 WDR5B WDR6 WEE1 WIPF2 WNT5B WNT6 YES1 YIPF6 YKT6 YOD1 YWHAH ZBED6 ZBTB14 ZBTB34 ZBTB47 ZDHHC21 ZDHHC4 ZFAND2A ZFP36 ZFP62 ZFTA ZKSCAN4 ZKSCAN8 ZNF101 ZNF107 ZNF140 ZNF251 ZNF264 ZNF28 ZNF281 ZNF286A ZNF33B ZNF358 ZNF444 ZNF467 ZNF485 ZNF488 ZNF497 ZNF527 ZNF529 ZNF551 ZNF570 ZNF572 ZNF580 ZNF620 ZNF653 ZNF672 ZNF678 ZNF696 ZNF746 ZNF808 ZNF888 ZNRF2 ZSCAN31
Column: 11658_2024_626_MOESM4_ESM.xlsx-Table_S3-Table_S3_Differentially_expressed_genes_after_silencing_PTBP1_in_AGS_cells

Paper: PMC11330137
